Paper: PMC6021419
Source: Rummagene, which extracts columns of genes from supplementary tables. Genes are given as human symbols even where the study used another organism, and not in the table's order.

Column: 41598_2018_28066_MOESM2_ESM.xlsx-Table_S2-IPA_top_regulator
Caption: amplification X3, copy number loss X4, mRNA expression X5, and tumour type X6 (Table **S1**)  Supplementary Tables 1,2
Genes (19): ARID1B, CD40, CNGB3, CYTL1, DKK1, ELF5, EWSR1, GATA2, GFM1, HNF1A, KAT5, MITF, MYB, OAS1, REST, SPAST, TGFB1, TNF, TP53
